Gene lists read by software from the paper's tables and supplementary files (Rummagene). Names were converted to human gene symbols, whatever the organism studied; row order is not kept.

Genes (8): BCL2, PTGS2, ALB, IL2, HSP90AA1, ESR1, IGF1, PPARG
Column: 13020_2025_1209_MOESM5_ESM.docx-0-Target_name

Genes (15): STAT1, PIK3CA, CRP, KIT, HRAS, RHOA, MMP2, JAK2, MAPK1, ANXA5, BCL2L1, PIK3R1, MTOR, KDR, ITGB1
Column: 13020_2025_1209_MOESM5_ESM.docx-1-Xubiao_xubiao_HSP90AB1

Genes (15): CASP1, CASP8, HGF, SIRT1, PARP1, MDM2, IGF1R, MAPK8, PLG, PTPN11, MPO, SYK, MAPK14, HMOX1, MET
Column: 13020_2025_1209_MOESM5_ESM.docx-2-CCL5

Genes (15): PGR, LGALS3, PLAU, AR, MMP3, MMP1, FLT1, NOS3, CDK2, NR3C1, SELE, ACE, REN, CTSB, JAK1
Column: 13020_2025_1209_MOESM5_ESM.docx-3-LCK

Genes (49): ACE, HGF, SIRT1, SELE, JAK1, PIK3CA, CASP3, SYK, CTSB, HMOX1, KDR, MMP1, LCK, NR3C1, MPO, LGALS3, TNF, IL6, FLT1, MMP3, IGF1R, CASP8, CCL5, CASP1, PTGS2, AKT1, STAT1, MMP9, PGR, EGFR, MAPK3, KIT, RHOA, AR, MAPK14, IGF1, MDM2, MAPK8, JAK2, PLAU, ANXA5, GAPDH, NOS3, MAPK1, SRC, ITGB1, CDK2, HRAS, ESR1
Column: 13020_2025_1209_MOESM10_ESM.xlsx-Sheet1-Gene

Paper: PMC12502209
